Paper: PMC13221231
Source: Rummagene, which extracts columns of genes from supplementary tables. Genes are given as human symbols even where the study used another organism, and not in the table's order.

Column: jci-136-201090-s053.xlsx-Figure_7E-Differentially_expressed_genes_between_BL-B01D1_Resistant_and_parental_22Rv1_cells
Genes (455): A1CF, A4GALT, ABAT, ABCA12, ABCC1, ABCC2, ABCC8, ABCG2, ACSBG1, ACSL1, ADAM23, ADARB1, ADCY8, ADGRB1, ADGRL3, ADRA2B, AFAP1, AGR2, AHNAK2, AK5, AKR1C3, ALB, ALDH1L2, ALDH2, ALDH3B1, AMBP, AMER3, AMOTL2, ANK1, ANKDD1A, ANKRD29, ANTXR2, ANXA1, AOC3, AQP1, ARAP3, ARC, ARHGAP20, ARHGAP29, ARSJ, ASTN2, ATOSB, ATP10D, ATP6V1C2, ATP6V1G2, AXIN2, B3GNT5, BACH2, BANK1, BASP1, BCAS4, BCAT1, BCL9L, BEST1, BHLHA15, BIRC3, BNC2, BTG1, C1orf115, C3orf18, CA10, CA12, CA13, CA3, CA8, CACNA1I, CADM2, CAP2, CCDC74B, CCDC85A, CCKBR, CCNP, CD109, CD44, CDC42EP1, CDH10, CDH17, CDH23, CDKN1C, CERS4, CFAP69, CGNL1, CHGA, CHL1, CIROZ, CITED4, CNTNAP2, COL25A1, COL28A1, COL4A4, COL5A1, COL6A1, COL6A3, COL7A1, CPS1, CR2, CRABP2, CREB5, CROT, CTAG1B, CTNND2, CYP27B1, CYP4X1, DAB1, DDIT4L, DDX53, DGAT2, DHX58, DIRAS2, DKK1, DLG2, DMGDH, DNAH5, DNM3, DOCK10, DOCK8, DPEP3, DPY19L2, DZIP1L, EDIL3, EDN2, EFNB2, EGLN3, EHD3, EIF4E1B, EIF4E3, ELAPOR1, ELMO1, EMP1, EPDR1, EPHA5, EPHA8, EPHB2, EPPK1, ERFE, ERN1, ESRRB, ETV4, F2R, FAM110B, FAM131C, FAM184B, FAM89A, FBLN1, FERMT3, FEZ1, FGF2, FGFR4, FGL1, FHL3, FLNC, FLT4, FNDC11, FOSB, FOXD4, FREM3, FRMD4A, FSD1, FYN, FZD2, GAL, GALNT10, GALNT12, GASK1A, GASK1B, GIPC3, GLB1L3, GLI1, GLIS3, GLP1R, GLRX, GPM6A, GPR161, GPR27, GPR3, GRIA4, GRIN3A, GRM2, GRM4, GUCY1A1, HERC5, HEYL, HGF, HIVEP3, HLA-DMB, HLA-DQB1, HNMT, HOPX, HSPA9, HTRA1, HYAL1, ID3, IGFBP3, IGSF9B, IL27RA, ILDR2, INHBA, INHBB, INO80B, IQGAP2, IQUB, ITGA6, ITGB8, ITPRIPL1, IZUMO4, JAKMIP3, KALRN, KCNB1, KCNG1, KCNK6, KCNMA1, KCNQ4, KCNS3, KCTD12, KHDRBS2, KIF21B, KIF26A, KIF5C, KLF12, KLF13, KLK1, KLK4, KRT19, KRT80, KSR1, L1CAM, LAMA3, LAMC3, LAMP3, LANCL3, LGI2, LGR5, LHFPL4, LITAF, LPL, LPP, LRATD1, LRP2, LRRN2, LRRTM4, LSMEM1, LUM, LUZP2, LY6E, MAN1C1, MAP1B, MARK1, MASP2, MDGA1, MEGF10, MFAP2, MFSD2A, MGAT4C, MID1, MINDY4, MKX, MLKL, MR1, MSN, MUC13, MYB, MYH11, MYO1A, MYRIP, MYT1, NAP1L3, NETO1, NEURL1, NFATC1, NFIB, NID1, NID2, NKD2, NKX2-5, NMB, NOTUM, NPPC, NPTX2, NQO1, NR1D1, NR5A2, NRCAM, NRG3, NRSN1, NRXN2, OAF, ODAD1, P2RY1, PABPC5, PALM, PARP8, PARVA, PAX6, PCDH11X, PCDH17, PCDH19, PCDHA10, PCDHB10, PCDHB13, PCDHB14, PCDHB16, PCDHB7, PCDHB8, PCDHGA1, PCDHGA4, PCDHGA6, PCDHGA9, PCDHGB1, PCSK1, PDE3A, PDE4D, PDGFC, PDK4, PDZRN3, PELI2, PHETA2, PHLDA3, PLA2G4F, PLPP1, PLTP, PMP22, POF1B, POTEI, POTEJ, PPFIA2, PPP1R3B, PPP3R2, PRAG1, PREX1, PREX2, PRKCH, PRKG1, PROCR, PRRT4, PRSS21, PRSS41, PSCA, PTCH2, PTGER4, PTPRJ, PTPRR, PTPRZ1, RAB3C, RAC2, RAI2, RASAL1, RASD2, RASGRP2, RASSF2, RBM11, RBMS3, RCN3, RGS14, RHOBTB1, RHOBTB3, RHOD, RHOU, RIMS1, RIMS4, RORB, RORC, RPS6KA2, RTRAF, RYR1, S100A10, S100P, S1PR2, SARDH, SCARA5, SCIN, SCUBE2, SEC14L4, SEMA3F, SERPINE2, SGCZ, SH3BGRL, SHANK1, SIRPA, SLC16A14, SLC22A3, SLC3A2, SLC4A7, SLC5A6, SLC7A5, SLCO2A1, SMPDL3A, SNCB, SNCG, SNTG1, SORBS1, SORL1, SOX21, SOX5, SPEG, SPINK1, SPOCK1, SPOCK2, SPRY4, SQOR, SRMS, SRPX, SSX2, ST8SIA1, STAC, STARD10, STC2, STEAP1, SUSD2, SVIL, SYT14, SYT4, SYTL5, TACR2, TCERG1L, TCN2, TDRD5, TENM1, TENM2, TGFB1I1, TGFBR2, THBS1, THSD7A, TIMP2, TLE6, TLL2, TMBIM1, TMC5, TMEFF2, TMEM191B, TMEM191C, TMTC1, TNC, TNFRSF18, TNFRSF19, TNS3, TNS4, TP53I11, TP53INP1, TRABD2A, TRIM49, TSKU, TSLP, TSPAN9, UGT2B15, VASH1, VASH2, VGLL2, VIM, WDR17, YBX2, ZCWPW1, ZNF648, ZNF667, ZNF727, ZSCAN18
